Source: Rummagene, which extracts columns of genes from supplementary tables. Genes are given as human symbols even where the study used another organism, and not in the table's order.

Genes (504): QPCT, SNX8, GRIA3, GALNT5, H2AC6, PTPRK, UNC13A, CACNA2D4, DLAT, ARHGDIA, FABP5, CPQ, KRT6B, ANKMY1, FUCA2, SLC3A2, ULK1, FBL, B4GALT1, SOD3, KRT18, ODAD4, AHNAK2, EXT1, BRSK1, IGFBP7, SFRP1, DSP, KRT5, TTN, GPR179, AGRN, QSOX1, CPE, ARPC4, SERPINH1, ATP8B3, BTD, UBE2O, RDX, SERPINB2, DNAH1, GC, LDHB, KRT81, PTK7, ANGPTL1, TYK2, LDLR, PARP8, B3GAT3, H3C11, MITF, KRT14, H2AC8, BMP1, CD81, MYOM3, OAF, PTX3, DCN, EXT2, SPARC, PRRC2B, RCN1, NUCB1, AJAP1, GALNT10, ERAP1, B2M, NME1-NME2, SPG11, COL6A3, KDM5C, SACK1B, SDF4, MTCL1, H4C1, GOLGB1, ARHGAP20, ABI3BP, FAM47A, PALB2, SPEN, SERPING1, MYCBP2, TRMT1L, NWD2, PLTP, KCNH5, LTBP2, MLLT6, EIF3E, SVEP1, MIF, CTSO, H3-3A, DMD, P4HB, SPOCK1, C1S, FSTL1, DSCAM, FCAMR, C7orf57, CREG1, ISLR, PIP5K1C, KRT9, SYNE1, CD14, KRT85, THBS2, CTSH, RAB4B, DCBLD2, APOE, ALDOA, GSN, H3-7, MRC2, HUWE1, H2BC15, NID2, MDK, MAP4, MLYCD, RARRES2, AKAP13, SNRPA1, PLOD1, EFEMP1, FREM2, HERC2, HEXB, ERO1A, KPRP, BLTP1, H2BC5, ATG2B, DHX8, CDH11, ECM1, PGAM1, KCNH8, KRT83, COL1A2, ENPP2, MAN1B1, DHDDS, ASAH1, ANLN, EIF2AK4, SERPINF1, COPB1, SIL1, LOXL2, HSPA13, KRT1, GPNMB, PCLO, PLXDC2, PCDH15, GPC1, SPTB, ALKBH3, CERK, ATP6AP2, COL5A1, SERPINE1, FKBP10, TMEM87A, NDST1, GNPDA1, MTTP, RBM28, PABPN1, CKAP5, PROCR, CENPF, CCT8, KPNA5, C1R, IQGAP1, DCD, COL3A1, MAN2B2, DDIAS, H4C3, TYRO3, IGFBP4, XRCC6, GAA, PCOLCE, H2BC13, COL2A1, FLG2, ADAMTS3, GPC6, HEATR4, PTGES2, PLOD3, EXTL2, FCAR, MXRA5, PRDX2, FBLN5, COL7A1, KIF26A, RPS6KC1, COL6A1, H2BC12, CTSA, SEC24C, ATP13A4, TGM2, THBS1, COLEC10, LOXHD1, CDADC1, PAM, SANBR, RNASE4, H4C15, PI4KA, ANAPC4, VCAM1, TENM4, GPC4, PPIB, FN1, UBR5, MFAP4, ITGAV, SRPX2, ATG16L1, VWA5B1, CD109, NPC2, COL4A1, FUCA1, IDS, LDHA, MSH5, H2BC9, A2M, DNASE2, PAPPA, VIM, RNASET2, TXNDC5, MXRA8, FBN1, ACTN1, FBLN7, ATP8A2, FNDC3B, AEBP1, BPTF, IL4I1, BGN, PPT1, ZNF446, SERPINB7, ADAM10, CDH2, ERBB2, ANXA2, PRSS3, PLCB1, RAPH1, RBM46, H3-3B, LUM, KRT34, PARD3, PFN1, DAG1, ABCB1, YWHAG, LAMA1, SEMA7A, LAMB1, CLEC11A, ZNF280A, GDI2, KIAA0586, CTSB, PRSS23, TFPI, ITGBL1, NID1, COL4A6, H4C9, CEP112, AKAP9, CLSTN1, MFGE8, OPHN1, MYH1, CSF1, DSG1, KCNMB3, DDTL, IGFBP2, ZNF516, CA12, HSPG2, PCDHGA12, TPI1, SUMF1, CCDC174, H2BC12L, TPP1, PSMA8, CHI3L1, CALU, SERPINE2, NBPF6, COL4A2, DDR2, VASN, CHID1, MMP2, EP400, TBC1D4, GM2A, ST6GAL2, COL1A1, COL19A1, H3C4, BICDL1, APP, AMER2, TLE3, TNNI3K, GPI, SYCP2, PRRC2C, PLS3, LTF, KLHL4, LY96, TTLL5, LGMN, HSPA5, NR1H3, STC2, CST3, AUTS2, EMILIN1, MPHOSPH10, OBSCN, SERPINA7, SERPINI1, PRDX1, ABL1, INHBA, H2BC14, CANT1, ATP6AP1, TGFBI, CTSD, CROCC, KRT33A, TRPC6, PTGDS, MDH2, SERPINA3, UPF2, KANK1, GPD1L, STAU1, ITIH2, COL6A2, DDT, PSMD1, CTSL, LAMA4, KRT16, MDH1, THPO, CUTA, NME2, RNF213, NT5C1B, KRT10, H3-4, SMTN, DST, KRT31, OTUD4, GJD4, NRP1, COL18A1, TAGLN, PRSS1, IGFBP5, TEAD3, YWHAB, ACAP1, CPA4, RXFP1, KLHL3, TBL1XR1, THY1, ARHGEF26, HMCN1, CFH, H2AC4, EFEMP2, ATR, TARS3, PLA2G6, ENO1, MAN1A1, IL6, OLFML3, JUP, ZBTB14, NRAP, TARBP1, KRT2, H4C14, HTRA1, NOSIP, SYNE2, PSMA5, ACTB, TMC3, GREM1, PROS1, ESYT2, LGALS3, PLIN4, MACF1, DNTT, PLS1, GAS6, DKK3, MIA3, ANTXR1, LMAN2, LGALS3BP, RP1, SPESP1, FNDC11, ACTN4, MCC, CTBS, LAMC1, YWHAZ, PSMA7, YWHAE, SMARCA5, IFT80, SPAG16, ALB, MEGF8, CFL1, H3C2, PDZD2, NEB, H3C1, KIF20B, CNTLN, NBPF4, H4C5, COL15A1, ASH1L, PGK1, COL12A1, ADAM9, FER, NAGLU, HRNR, AGT, SNRK, MANBA, KRT86, CALR, CHST3, ESCO2, C2, KCNH7, CTSZ, POSTN, SUCO, CLSTN2, H2BC18, IRS4, VTN, ATP5PO, PSAP, PXDN, H2AC25, SPON2, VIPAS39, ATP23, FDXR, VCAN, GNPTG, GALNT2, CLU
Column: 202975.f1.xls-634-mgigene
Caption: Supplementary Table S1: To elucidate effects of MSC-CM on ischemia and reperfusion injury and hepatic proliferation, proteins present in the twenty-five-fold concentrated serum-free MSC-CM (50-kD molecular cut-off filters) was analyzed by Mass Spectrometry

Genes (477): PI4KA, KRT9, SPOCK1, TLE3, NAGLU, KRT6B, UBE2O, AGT, IRS4, SOD3, THPO, ZBTB14, SANBR, CDH2, EIF2AK4, TFPI, IDS, SERPINE2, CTSZ, PSAP, ATG16L1, DSCAM, KIF26A, IL6, TENM4, SNRPA1, FNDC11, H3-3A, CTSA, KANK1, YWHAE, HRNR, CLSTN2, ATP6AP1, NID1, SERPINA3, TARS3, SFRP1, FN1, PRDX2, VCAM1, GDI2, NRAP, H2BC13, DDIAS, TAGLN, TNNI3K, COL6A1, GAA, SUCO, LAMB1, FUCA1, FSTL1, A2M, GPI, LAMC1, KRT14, SPEN, PLIN4, ITGBL1, DDR2, PLOD1, GNPTG, SERPINE1, GPD1L, CD109, DCBLD2, STC2, QPCT, PLCB1, IQGAP1, MTCL1, KCNH8, PARP8, KRT34, COL1A1, ATP23, PSMA5, ANTXR1, DMD, COL18A1, KIF20B, PALS2, TTN, CNTLN, KLHL3, MAN1B1, STAU1, PSMA7, SNRK, FBL, CTSO, H4C1, LGMN, VTN, GALNT5, CHST3, KMT2D, SEC24C, ATR, ADAM9, CEP112, UPF2, CTSH, CDH11, CD14, LDLR, PLS3, ARHGAP20, SERPINB2, PCLO, MLYCD, MEGF8, FDXR, ADAM10, PLOD3, GREM1, UBR5, RBM28, CANT1, SERPING1, H3-3B, NT5C1B, DLAT, H2AC4, SPON2, MDH2, NR1H3, ECM1, MRC2, SUMF1, EFEMP1, CREG1, SERPINA7, PCOLCE, ESCO2, LDHA, ALDOA, ENPP2, MAN2B2, KRT16, INHBA, TYK2, NUCB1, DAG1, GNPDA1, CDADC1, TBL1XR1, MANBA, ARHGDIA, P4HB, FKBP10, DSG1, DNASE2, LTF, CENPF, UNC13A, SACK1B, ERO1A, H4C3, B2M, KIAA0586, ANAPC4, PRSS1, H2BC11, SMTN, H2BC6, PCDHGA12, NDST1, VIM, BGN, H2BC9, VIPAS39, DKK3, GPC1, GALNT10, H2BC4, KRT83, APP, COL19A1, B3GAT3, HUWE1, ACTN1, BICDL1, DST, CTSD, AKAP13, FCAMR, AJAP1, NEB, PRDX1, COL12A1, PTX3, TBC1D4, FABP5, ANGPTL1, CHID1, GM2A, FLG2, GPR179, H3C7, COPB1, PPT1, PALB2, LAMA4, DHDDS, H2AC25, HEXB, THY1, NPC2, PTPRK, CD81, BMP1, B4GAT1, RAB4B, IGFBP7, H3C1, AGRN, NOSIP, GPC6, CKAP5, PPIB, MIF, H2BC8, CCT8, ATP8B3, AEBP1, CLSTN1, MCC, B4GALT1, LDHB, ACTN4, CTSL, ALB, SNX8, TRPC6, KCNH7, RNASE4, ADAMTS3, SERPINH1, NME2, OPHN1, ANXA2, COL4A1, EMILIN1, CCDC174, ACTB, KCNMB3, MAP4, SEMA7A, GRIA3, LTBP2, IGFBP5, MLLT6, BTD, H2BC15, PGAM1, HSPG2, PLTP, EFEMP2, IGFBP2, EXTL2, H2BC14, MFAP4, PTGES2, ANKMY1, COLEC10, MACF1, ATP8A2, PDZD2, GSN, LOXHD1, ESYT2, VCAN, SERPINI1, RPS6KC1, GPNMB, SRPX2, SERPINF1, BRSK1, FNDC3B, LMAN2, KLHL4, CALU, TTLL5, RARRES2, LY96, SYNE1, DHX8, RP1, YWHAB, YWHAZ, ZNF446, AMER2, TPI1, KRT10, PLA2G6, SPTB, IL4I1, PRRC2B, SYCP2, MYCBP2, SERPINB7, ST6GAL2, ENO1, LGALS3BP, PROS1, CHI3L1, CERK, TMEM87A, RNASET2, SLC3A2, IFT80, LAMA1, PLS1, COL4A6, QSOX1, PAM, DCN, ATP5PO, FBLN5, CTBS, FBN1, COL15A1, APOE, KRT81, H2BC12, MYH1, ABL1, ATP13A4, SPESP1, XRCC6, CFH, MAN1A1, CLEC11A, PLXDC2, TRMT1L, SPG11, PROCR, CA12, H3C2, PRRC2C, PAPPA, TMC3, MFGE8, ISLR, FER, PTK7, EP400, MMP2, SDF4, H3C11, KRT5, KRT2, KRT31, H4C9, COL1A2, CST3, MXRA8, ACAP1, RCN1, BLTP1, TGM2, GAS6, CTSB, PABPN1, COL7A1, NRP1, TPP1, MPHOSPH10, OAF, MSH5, FREM2, VASN, COL6A2, MDH1, OTUD4, PCDH15, TYRO3, SPARC, PFN1, CROCC, ITIH2, KRT86, ARPC4, POSTN, TXNDC5, CUTA, C1R, NWD2, FUCA2, HERC2, SYNE2, KDM5C, DNAH1, MYOM3, CACNA2D4, KRT1, CLU, PXDN, SIL1, PIP5K1C, CALR, ATP6AP2, THBS1, SPAG16, GPC4, DDT, ERBB2, H4C14, LUM, DSP, ABCB1, COL2A1, CFL1, TGFBI, HSPA13, CPE, KRT85, BPTF, H2AC6, PRSS23, AKAP9, OLFML3, EXT1, GOLGB1, EIF3E, ATG2B, CSF1, IGFBP4, JUP, ASH1L, AHNAK2, COL4A2, ALKBH3, ITGAV, KCNH5, MTTP, COL3A1, THBS2, H3C4, HSPA5, RXFP1, PTGDS, GALNT2, ODAD4, HTRA1, ANLN, CPA4, PARD3, MITF, ASAH1, C1S, DNTT, SVEP1, COL6A3, ABI3BP, TEAD3, LOXL2, RAPH1, AUTS2, GC, PGK1, NID2, C2, PNP, PSMD1, COL5A1, KRT18, YWHAG, RDX, ZNF516, EXT2, MDK, H2AC8, ULK1, LGALS3
Column: 202975.f1.xls-634-entrez_description

Genes (513): CTSL, SNX8, SPG11, SUMF1, H2BC9, PPIB, CALU, TPP1, LGALS3BP, DMD, H2BC12L, SERPINE1, LRRC10B, IGFBP7, MPHOSPH10, NBPF6, COL6A2, H4C5, EIF3E, DCBLD2, H3C4, H2AC8, FSTL1, KRT1, DNASE2, H4C9, NR1H3, CFH, FNDC11, COL19A1, YWHAZ, H3-7, ARPC4, IDS, PTK7, FKBP10, KPRP, ABCB1, GSN, MTCL1, COL18A1, NRP1, KRT86, TGFBI, ERBB2, ARHGDIA, ACAP1, SERPINF1, ATP6AP2, KRT16, KRT34, PIP5K1C, ATP13A4, CHID1, PLOD3, BMP1, KDM5C, IRS4, PRDX2, SUCO, FN1, KPNA5, SPAG16, SERPINB7, OPHN1, SPOCK1, H2BC15, THBS1, HEATR4, TLE3, OAF, PRRC2C, PSAP, UNC13A, EIF2AK4, PRSS1, PALS2, MSH5, ASH1L, CDADC1, DSP, ANXA2, PGK1, ERAP1, AEBP1, CACNA2D4, MYOM3, B2M, ESYT2, NWD2, PLXDC2, NAGLU, CTSB, PRSS23, CLU, IGFBP2, DDR2, SVEP1, CPE, ITGAV, OLFML3, TYRO3, FER, ACTN4, ALDOA, EXT1, PROCR, TPI1, CTSH, SFRP1, PSMA8, PTPRK, PABPN1, ZNF446, CTSZ, CTSO, ODAD4, SERPINA7, CDH11, RARRES2, YWHAB, IL6, FCAMR, KIF26A, H2BC13, H3C11, KRT2, THPO, THBS2, INHBA, FDXR, SERPINE2, MANBA, GC, ACTB, FBN1, MCC, LGALS3, GPNMB, GNPTG, SLC3A2, RDX, DDT, CLSTN2, DAG1, COLEC10, CENPF, SMTN, KRT14, ZNF280A, CANT1, HEXB, SERPINB2, KANK1, KCNH7, GPI, MRC2, SDF4, ATP6AP1, LY96, MAN1B1, MMP2, VWA5B1, H2BC12, MYCBP2, A2M, SERPINI1, SYNE2, ARHGAP20, TNNI3K, DHDDS, SNRK, GJD4, EFEMP1, SACK1B, FAM47A, GALNT2, ZBTB14, FABP5, NOSIP, RCN1, SYCP2, MFGE8, VASN, ECM1, H2BC6, GAS6, PPT1, ANLN, HUWE1, RNF213, ATG2B, SPEN, IFT80, DNTT, SEMA7A, B4GAT1, NUCB1, DDIAS, H4C3, B4GALT1, LDLR, YWHAE, GALNT5, DSCAM, PXDN, RAB4B, PAPPA, KCNMB3, DSG1, NID2, RNASET2, H4C14, TMC3, PI4KA, CALR, FLG2, COL4A1, MDK, LDHB, KRT9, COL6A1, GOLGB1, CTSA, UPF2, LAMC1, CCDC174, AGRN, SPARC, ADAMTS3, ADAM9, OTUD4, KRT6B, EFEMP2, LOXHD1, DDTL, XRCC6, EMILIN1, VIPAS39, TBL1XR1, FREM2, HERC2, LOXL2, THY1, SERPING1, GPC1, MFAP4, AHNAK2, TENM4, CROCC, IQGAP1, ITIH2, APP, MTTP, LTF, AUTS2, PSMD1, ALB, CTBS, H2BC4, GALNT10, CHST3, VCAM1, QSOX1, MEGF8, PARD3, DCN, COPB1, TXNDC5, H2BC5, PSMA7, LDHA, GRIA3, H3-3B, AGT, PROS1, TTLL5, RBM28, OBSCN, PLS3, CLEC11A, JUP, MDH2, HMCN1, CERK, CSF1, CREG1, TARBP1, ATP5PO, COL2A1, PRDX1, FCAR, COL4A2, PCLO, PALB2, ISLR, PNP, UBR5, NME1-NME2, STAU1, KRT85, CA12, ZNF516, RPS6KC1, LAMA1, SANBR, RNASE4, CFL1, H3C2, PFN1, FUCA2, ANKMY1, ULK1, PLOD1, ABL1, DLAT, SNRPA1, KIAA0586, BTD, EP400, LAMB1, CST3, KRT31, C1S, PTX3, CDH2, COL6A3, PCDH15, RAPH1, BGN, HRNR, SRPX2, BRSK1, RP1, ABI3BP, H2BC14, RXFP1, RBM46, NEB, PLTP, TRPC6, BICDL1, GPC4, KRT10, DST, SYNE1, GPC6, UBE2O, ADAM10, H3-5, AMER2, CPA4, LUM, ANGPTL1, IGFBP5, TMEM87A, COL7A1, VIM, TARS3, CHI3L1, ARHGEF26, COL15A1, PLS1, TYK2, CNTLN, SOD3, TBC1D4, LTBP2, GM2A, BPTF, KCNH5, PLIN4, IGFBP4, CTSD, H3-3A, NT5C1B, NID1, CD81, TAGLN, ATR, TGM2, C2, GNPDA1, HSPA5, P4HB, PAM, EXTL2, MITF, DNAH1, DKK3, PCOLCE, COL1A1, ATG16L1, KLHL3, CKAP5, BLTP1, AKAP13, MAN1A1, NME2, H3-4, HSPA13, MYH1, COL5A1, CD14, ALKBH3, DHX8, B3GAT3, GAA, KRT18, EXT2, TEAD3, ATP8B3, POSTN, H2AC6, CD109, GREM1, SERPINH1, C1R, KRT83, FBLN5, TTN, ASAH1, SPESP1, PTGES2, CEP112, ENO1, KCNH8, MIA3, STC2, CPQ, MXRA5, PDZD2, YWHAG, APOE, H2AC4, H2AC25, KIF20B, COL3A1, COL12A1, PSMA5, PGAM1, AKAP9, ATP8A2, ANTXR1, C7orf57, PLA2G6, NPC2, SEC24C, AJAP1, NDST1, H2BC8, H2BC18, MDH1, CUTA, FNDC3B, MIF, MACF1, KLHL4, ESCO2, MLLT6, SPON2, VCAN, VTN, GDI2, PCDHGA12, GPR179, PARP8, H2BC10, ST6GAL2, MLYCD, SMARCA5, FUCA1, TRMT1L, SPTB, MXRA8, ACTN1, H3C1, HTRA1, PLCB1, GPD1L, ATP23, H4C1, HSPG2, KRT81, COL1A2, LMAN2, LAMA4, DCD, NBPF4, PLBD2, LGMN, CCT8, KMT2D, PRRC2B, ITGBL1, ANAPC4, QPCT, TFPI, CLSTN1, NRAP, FBLN7, SIL1, FBL, ENPP2, COL4A6, PTGDS, ERO1A, MAP4, KRT33A, MAN2B2, KRT5, IL4I1, SERPINA3
Column: 202975.f1.xls-634-homologene

Paper: PMC4561317
